Gene lists read by software from the paper's tables and supplementary files (Rummagene). Names were converted to human gene symbols, whatever the organism studied; row order is not kept.

Genes (16): RBM15, YTHDF3, VIRMA, HNRNPA2B1, METTL3, IGF2BP3, IGF2BP2, YTHDF1, YTHDC1, WTAP, YTHDC2, FTO, YTHDF2, ALKBH5, IGF2BP1, METTL14
Column: bt-06-03-24-00058.nxml-Table_1-Regulator

Paper: PMC12582084
